Paper: PMC7424213
Gene lists read by software from the paper's tables and supplementary files (Rummagene). Names were converted to human gene symbols, whatever the organism studied; row order is not kept.

Column: mmc2.xlsx-Full-CDS_PCR-Gene
Caption: Table S1. Primer Sequences for PCR, Related to Figures 4 and 5
Genes (7): CCND3, ENO1, COX7C, MRPL51, RPS6, PGAM1, COX7B
